Paper: PMC9575222
Source: Rummagene, which extracts columns of genes from supplementary tables. Genes are given as human symbols even where the study used another organism, and not in the table's order.

Column: 13075_2022_2921_MOESM2_ESM.docx-0-Gene
Caption: triplicate. The reaction volume was 20 µL, including 2 µL cDNA, 0.8 µL primer, **1**  Additional file 2: Table S1. Primers for qRT-PCR
Genes (12): GAPDH, SLC7A1, SLC7A10, SLC7A11, SLC7A13, SLC7A14, SLC7A3, SLC7A4, SLC7A6, SLC7A7, SLC7A8, SLC7A9
